Gene lists read by software from the paper's tables and supplementary files (Rummagene). Names were converted to human gene symbols, whatever the organism studied; row order is not kept.

Genes (8): MSH2, TP53, APC, RAD50, RAD54L, ERCC5, ATR, PTEN
Column: fonc-14-1382154.nxml-Table_2-Sample

Genes (64): MSH2, EP300, NSD3, SOX10, RAD54L, KDM6A, DNMT1, PDGFRA, ERCC5, NF1, FANCD2, NOTCH3, NOTCH1, FAT3, ETV1, APC, SPTA1, RAD50, SLX4, ROS1, NUP93, EPAS1, SOX9, WRN, IL6ST, ESR1, MSH3, EPHA5, SMARCA1, U2AF1, DICER1, ARID1A, MED12, FGFR3, FOXP1, PDGFRB, NAT1, ARID5B, TEK, IDH2, PMS1, MUC16, PLCG2, FAT1, INHBA, ACVR2A, ERG, HDAC1, SMARCA4, BCL2L2, CREBBP, AXIN2, PTCH1, PTPN11, CIITA, NTRK2, LATS2, STAT5B, JAK3, ATR, KMT2C, SPEN, MDM4, SERPINB4
Column: Table_1.xlsx-Sheet1-Urothelial_carcinoma_in_2020

Genes (97): TNFAIP3, PTPRD, MTHFR, LTK, CHD4, YAP1, SOX9, KEL, EPHA2, XBP1, SPTA1, NBN, CDK8, ARID5B, FAT2, TFG, FANCD2, PTEN, MET, TIPARP, TCF7L2, TP63, KDM5C, B2M, APC, TSC2, MED12, STAT6, NOTCH4, RECQL4, ALOX12B, PDE4D, NUP93, AXIN1, DIS3, RAD51C, RELA, JAK3, NOTCH2, EXT2, PDGFRB, DOT1L, TGFBR2, IRS2, FAT4, GLI1, UGT1A1, TGFBR1, PAK5, CDC73, RUNX1, LATS1, EPHA3, AMER1, SMARCA4, FANCM, PTCH1, ASXL1, EP300, IGF1, ARID1A, EWSR1, ARID2, ACVR2A, PAX8, IRF4, CDC42, RET, PIK3R1, LYN, ERG, MTOR, ATRX, CTNNB1, MERTK, PDGFRA, TP53, FLT4, KMT2C, FYN, FGFR1, FAT1, CIC, ALK, ARID1B, VEGFB, FANCA, RNF43, RPTOR, IGF1R, PRKDC, STAG2, DAXX, INSR, POLR2A, GATA2, BCORL1
Column: Table_1.xlsx-Sheet1-Colon_cancer_in_2023

Genes (464): AKT2, LARP4, INPP4B, IGF2, BARD1, ROBO2, MET, CSMD3, FOXP2, SRC, MAPK3, NOTCH2, GSK3B, NOVA1, EPHA3, DDR2, SYNE1, SPINK1, PPIB, IL7R, FGFR4, SDHC, HOXB13, PAK1, CBFB, HMGA2, GPER1, PLIN2, GK5, TMPRSS2, ERBB2, BTK, IKZF1, STAT3, ZBTB16, PREX2, FANCC, ERCC3, CSF3R, FLT3, PDGFB, SPOP, DNMT3A, JAK3, FLT1, KDM6A, CHEK2, SDHA, SDHB, DDIT3, MAP2K1, POLE, TOP1, PTPN11, LYN, PDCD1LG2, AXL, PDPK1, BAP1, MPL, GATA3, PIK3CD, CCND1, PAX3, ADH1B, NSD1, AMER1, APC, NCOA3, NOTCH3, ERCC2, MSH6, BCOR, STAG2, KLLN, PRKCI, ACVR1, ANXA5, HIF1A, CCL18, MED12, PAX8, EED, SETBP1, CD79A, ALK, SUFU, TSC1, NFE2L2, EPHB1, CD79B, ATRX, DICER1, TERT, RAD54L, TSPAN31, RAD51, CDKN1B, FGF1, RUNX1, MAP2K2, CSF1R, WRN, CUL3, PMS1, FGFR2, CCND3, BRD4, FANCG, CHEK1, EZH2, PDCD1, MDM4, PPP2R2A, RAD50, RAD51C, CTCF, CIC, PTN, CDK4, TRAF1, GATA2, NKX2-1, GATA1, SS18, MAPKBP1, EPCAM, RIF1, KIF1B, BMPR1A, GNAS, SMAD4, JAK1, ARID2, ERCC1, AKT3, HSP90AA1, TPMT, GLRX, RB1, RNF43, SUZ12, RAF1, CASP8, FOXP1, PARP1, PRKAR1A, HNF1A, SH2B3, YAP1, FGF7, RET, FAT1, GRIN2A, HJV, SMO, ARID1A, EPHA5, AKT1, FANCI, RHOA, REL, PALLD, IDH1, TYMS, MCL1, PMS2, SF3B1, PIK3CB, SBDS, ASNS, CBLB, CDKN1A, PBRM1, ERCC4, IGF1R, PGR, FBXW7, SPEN, CDK6, ARAF, TNFSF8, BRIP1, NBN, KMT2B, KDM5A, ELAC2, ATM, GMEB1, LATS2, CCNE1, RIT1, RECQL, FGF2, FANCL, SMARCA4, RPTOR, MLH1, RSF1, CNTNAP5, FBN3, RAD51D, CD274, AXIN1, PAX5, WT1, ERRFI1, PRSS1, BCL6, KRT14, PTCH1, FUBP1, MDM2, ZNF717, ESR1, KRT15, CACNA1C, B2M, LMO1, EP300, FGF19, NRG1, EXT1, PAX7, BRCA2, MAP3K1, NUP93, HDAC2, TP53, IRS2, CADM2, FGF3, CARD11, MYCN, RICTOR, ETV1, DOT1L, GNA11, NTRK2, BRD2, PIK3CG, EREG, GREM1, H3-3A, IFNLR1, PCBP1, MYCL, AXIN2, PDGFRA, ARID1B, PSME2, PPP2R1A, ZNF750, ESR2, TSHR, CDK8, FGF4, FGFR3, GNAQ, GEMIN6, KEAP1, PRDM1, ABL1, CDKN1C, PTPRD, SLX4, EWSR1, ACTL6A, CALR, PRKN, HSD17B3, CCND2, GPRIN2, GATA6, KDR, TENT5C, AURKA, PTEN, SRSF2, NF1, HSD3B2, CAMTA1, ZNF367, KMT2A, FUS, YES1, CDC73, ALDH2, MSH3, MTOR, AURKB, RPS6KB1, KLF4, DDX3X, FANCA, TSC2, ETV4, LRIG3, SELL, CXCR4, ERG, SMAD3, SETD2, MAX, SRD5A2, GEN1, PLCG2, RAD51B, TGFBR2, BCL2, MKI67, SHOX, PALB2, ASXL1, FOXL2, STK11, HRAS, GAB2, LRP1B, TNFRSF14, CDKN2B, BUB1, TET1, SULT1A1, LBR, FGF10, RARA, RAD52, RAC1, MITF, CRLF2, CYP19A1, POLD1, CDKN2A, PIK3R1, FH, RECQL4, MYC, PRKACB, EXT2, EGFR, FGF9, TNFAIP3, ASPH, MRE11, UGT1A1, NAB2, SETD7, FGFR1, IDH2, JUN, IRF4, SYK, PIK3CA, CDK12, RBM10, MAPK1, PIK3R2, IFNL2, MDC1, FGF23, MUTYH, TMEM127, SOX9, MSH2, JAK2, TET2, ERCC5, ABRAXAS1, DDX51, SMARCB1, VHL, NRAS, KIT, FOXK2, MYD88, ETV6, MST1R, GLI1, CYLD, FGF6, LATS1, BCORL1, FLCN, FGF5, VEGFA, BRCA1, TBX3, IKBKE, EPHA2, CAPN2, RHEB, GLIPR1, HGF, BCL2L1, CDH1, FLT4, TFE3, SOCS6, SDHD, PLAUR, DAXX, RHBDF2, NFKBIA, RILP, CTNNB1, U2AF1, KRAS, TNFRSF19, KMT2D, CDKN2C, KMT2C, CFD, WAS, MTUS1, SMAD2, NTRK1, AR, PTPRT, AREG, CEBPA, EPHA7, RAD21, HNF1B, ROS1, ATR, NTRK3, MAP2K4, PDGFRB, BLM, NUTM1, FGF8, PZP, RECK, SOCS1, KDM5C, RNASEL, SDHAF2, CRKL, BCL2L11, KCNJ5, NOTCH1, MEN1, NF2, FANCB, BRAF, FOXA1, PRKACA, ERBB4, CREBBP, PIM1, KRT5, MYOD1, CHD4, NPM1, MLH3, XPO1, FOXM1, ERBB3, NR4A3, SOX2, INHBA, MEF2B, CBL
Column: Table_2.xlsx-target_df_nm20200323-Target

Paper: PMC11184617
